Paper: PMC12461119
Source: Rummagene, which extracts columns of genes from supplementary tables. Genes are given as human symbols even where the study used another organism, and not in the table's order.

Column: CNS-31-e70609.nxml-TABLE_2-Name
Genes (20): ACHE, CASP3, CTSB, CTSK, DRD2, IDO1, JAK1, JAK2, JAK3, MAOA, MAOB, MAPK14, MME, MMP9, PARP1, PGR, PIK3CA, SLC6A3, SLC6A4, TLR9
